Paper: PMC4053721
Gene lists read by software from the paper's tables and supplementary files (Rummagene). Names were converted to human gene symbols, whatever the organism studied; row order is not kept.

Column: gb-2014-15-2-r29.nxml--Symbol
Caption: voom yielded **1**  Top 16 genes differentially expressed between males and females in the Nigerian dataXISTCYorf15ARPS4Y2TTTY15CYorf15BEIF1AYNLGN4YRP11-331F4.1RPS4Y1UTYKDM5DNLGN4XAC010889.1DDX3YPNPLA4RP13-204A15.4
Genes (9): PNPLA4, EIF1AY, RPS4Y1, KDM5D, NLGN4X, UTY, NLGN4Y, DDX3Y, RPS4Y2
